Paper: PMC12416903
Gene lists read by software from the paper's tables and supplementary files (Rummagene). Names were converted to human gene symbols, whatever the organism studied; row order is not kept.

Column: jciinsight-10-191665-s009.xlsx-Fig_5A-RM_ID
Genes (237): AGER, AGRP, ANGPT1, ANGPT2, ANXA1, AREG, BDNF, BMP7, BST2, C1QA, CALCA, CCL1, CCL11, CCL13, CCL15, CCL16, CCL17, CCL19, CCL2, CCL20, CCL21, CCL22, CCL24, CCL25, CCL26, CCL27, CCL28, CCL3, CCL4, CCL5, CCL7, CCL8, CD200, CD200R1, CD27, CD274, CD276, CD3E, CD4, CD40, CD40LG, CD46, CD70, CD80, CD83, CD93, CEACAM5, CHI3L1, CLEC4A, CNTF, CRP, CSF1, CSF2, CSF2RB, CSF3, CSF3R, CST7, CTF1, CTLA4, CTSS, CX3CL1, CXADR, CXCL1, CXCL10, CXCL11, CXCL12, CXCL13, CXCL14, CXCL2, CXCL3, CXCL5, CXCL6, CXCL8, CXCL9, EGF, EPO, FASLG, FGF19, FGF2, FGF21, FGF23, FLT1, FLT3LG, FLT4, FTH1, FURIN, GDF15, GDF2, GFAP, GRN, GZMA, GZMB, HAVCR1, HGF, HLA-DRA, ICAM1, ICOSLG, IFNA2, IFNB1, IFNG, IFNL1, IFNW1, IKBKG, IL10, IL10RB, IL11, IL12B, IL12RB1, IL13, IL13RA2, IL15, IL15RA, IL16, IL17A, IL17B, IL17C, IL17F, IL17RA, IL17RB, IL18, IL18BP, IL18R1, IL19, IL1B, IL1R1, IL1R2, IL1RN, IL2, IL20, IL22, IL24, IL27, IL2RA, IL2RB, IL32, IL33, IL33R, IL34, IL36A, IL36B, IL36G, IL4, IL4R, IL5, IL5RA, IL6, IL6R, IL6ST, IL7, IL7R, IRAK4, KDR, KITLG, KLRK1, KNG1, LAG3, LAMP3, LCN2, LGALS9, LIF, LILRB2, LTA, MERTK, MICA, MICB, MIF, MMP1, MMP12, MMP3, MMP8, MMP9, MPO, MUC16, NAMPT, NCR1, NGF, NTF3, OSM, OSMR, PDCD1, PDGFA, PDGFB, PGF, PTX3, S100A12, S100A9, SCG2, SDC1, SELE, SELP, SIRPA, SLAMF1, SPP1, TAFA5, TEK, TGFB1, TGFB3, THBS2, THPO, TIMP1, TIMP2, TLR3, TNF, TNFRSF11A, TNFRSF11B, TNFRSF13B, TNFRSF13C, TNFRSF14, TNFRSF17, TNFRSF18, TNFRSF1A, TNFRSF1B, TNFRSF21, TNFRSF4, TNFRSF8, TNFRSF9, TNFSF10, TNFSF11, TNFSF12, TNFSF13, TNFSF14, TNFSF15, TNFSF18, TNFSF4, TNFSF8, TNFSF9, TREM1, TREM2, TSLP, VCAM1, VEGFA, VEGFC, VEGFD, VSNL1, VSTM1, WNT16, WNT7A

Column: jciinsight-10-191665-s009.xlsx-Fig_6A-Upregulated_Genes_in_Untreated_Group_versus_Therapeutic_Group
Genes (18): ANGPT1, CCL5, CD274, CD40, CD40LG, CD46, CSF2, CXCL3, CXCL8, EGF, FGF2, IKBKG, IL18, MICB, MIF, PDGFB, SELP, TGFB1

Column: jciinsight-10-191665-s009.xlsx-Fig_6B-Upregulated_Genes_in_Untreated_Group_versus_Prophylactic_Group
Genes (122): AGER, AGRP, ANGPT1, ANGPT2, AREG, BDNF, BST2, CCL11, CCL13, CCL15, CCL19, CCL2, CCL21, CCL22, CCL24, CCL27, CCL28, CCL3, CCL4, CCL5, CD274, CD276, CD40, CD40LG, CD46, CD80, CD83, CLEC4A, CSF1, CSF2, CSF3, CTF1, CTLA4, CXADR, CXCL10, CXCL13, CXCL2, CXCL3, CXCL5, EGF, EPO, FASLG, FGF19, FGF2, FLT1, FLT3LG, FURIN, GDF15, GDF2, GFAP, GRN, ICOSLG, IFNA2, IFNB1, IFNW1, IKBKG, IL11, IL12B, IL15, IL16, IL17A, IL17B, IL17C, IL17RB, IL18, IL18R1, IL1R1, IL1R2, IL20, IL2RB, IL33R, IL34, IL36A, IL4, IL6, IL6R, IL6ST, IL7R, KDR, KITLG, KLRK1, LGALS9, LIF, MERTK, MICB, MIF, NAMPT, NGF, OSMR, PDCD1, PDGFB, SELP, SIRPA, SLAMF1, TAFA5, TGFB3, THBS2, THPO, TIMP1, TNF, TNFRSF11A, TNFRSF11B, TNFRSF13B, TNFRSF13C, TNFRSF14, TNFRSF1A, TNFRSF1B, TNFRSF21, TNFRSF8, TNFRSF9, TNFSF12, TNFSF13, TNFSF15, TNFSF18, TNFSF4, TNFSF8, TNFSF9, TSLP, VEGFC, VSNL1, WNT16, WNT7A

Column: jciinsight-10-191665-s009.xlsx-Fig_6B-Upregulated_Genes_in_Prophylactic_Group_versus_Untreated_Group
Genes (5): C1QA, CRP, HLA-DRA, TIMP2, TNFSF11

Column: jciinsight-10-191665-s009.xlsx-Fig_7-Unnamed_0
Genes (39): AREG, CCL19, CCL2, CCL24, CCL28, CD27, CSF1, CXCL10, CXCL11, CXCL13, CXCL5, CXCL9, FLT1, GDF15, IFNA1, IFNA2, IFNB1, IFNW1, IL10RB, IL19, IL1R1, IL33R, IL6, LAG3, LGALS9, LIF, MIF, NAMPT, SDC1, SELE, SPP1, TEK, TLR3, TNF, TNFRSF11B, TNFRSF14, TNFSF13, TNFSF18, VSNL1

Column: jciinsight-10-191665-s009.xlsx-Fig_7-Unnamed_3
Genes (39): AREG, C1QA, CCL17, CCL19, CCL2, CCL4, CSF2, CSF3, CXCL10, CXCL11, EPO, FTH1, FURIN, GDF15, GRN, HGF, IFNA1, IFNA2, IFNB1, IFNW1, IL18BP, IL19, IL1R1, IL33, IL33R, IL36G, IL6, IL6R, LIF, MMP8, SDC1, TLR3, TNFRSF11B, TNFRSF14, TNFRSF17, TNFRSF1A, TNFRSF1B, TNFSF15, TNFSF18

Column: jciinsight-10-191665-s009.xlsx-Fig_7-Unnamed_6
Genes (39): BST2, CCL19, CCL2, CCL4, CD27, CSF1, CSF3, CSF3R, CXCL10, CXCL11, CXCL5, CXCL9, FGF19, FTH1, GDF15, IFNA1, IFNA2, IFNB1, IFNW1, IL15, IL1R1, IL33, IL33R, IL34, IL6, LCN2, LGALS9, LIF, MIF, MMP9, NAMPT, PTX3, S100A12, SDC1, TNFRSF11B, TNFRSF1B, TNFSF14, TNFSF18, VSNL1

Column: jciinsight-10-191665-s009.xlsx-Fig_7-Unnamed_9
Genes (39): AREG, CCL17, CCL19, CCL2, CCL24, CCL25, CCL28, CCL4, CD3E, CSF1, CSF3, CX3CL1, CXCL10, CXCL11, CXCL5, FLT1, GDF15, GZMB, HGF, IFNA1, IFNA2, IFNB1, IFNG, IFNW1, IL15RA, IL27, IL33R, IL6, LCN2, LIF, MMP3, MMP8, NAMPT, SDC1, TLR3, TNFRSF11B, TNFSF13, TNFSF18, VSNL1
